Paper: PMC5698439
Source: Rummagene, which extracts columns of genes from supplementary tables. Genes are given as human symbols even where the study used another organism, and not in the table's order.

Column: 41598_2017_15844_MOESM2_ESM.xlsx-GO-FA-Unnamed_2
Caption: Dataset 1
Genes (78): ACTG1, ACTN1, ACTN4, ACTR2, ACTR3, AHNAK, AKAP12, ANXA1, ANXA6, ARPC2, CD44, CFL1, CLTC, CNN1, CNN2, CNN3, CORO1C, CORO2B, CTNNA1, CTTN, DNM2, ENAH, EPB41L2, EZR, FBLIM1, FERMT2, FHL2, FLII, FLNA, FLNB, FLNC, HSP90B1, HSPA1A, HSPA5, HSPA8, IQGAP1, ITGA5, ITGAV, ITGB1, LASP1, LIMA1, LMO7, LPP, MSN, MYH9, PABPC1, PALLD, PARVA, PCBP2, PDCD6IP, PDLIM1, PDLIM7, PLEC, PPIA, PPP1R12A, RPL7, RPS14, RPS18, RPS3, RPS3A, RPS4X, RPS7, RPS8, RPS9, RSU1, TLN1, TNS1, TPM4, VASP, VCL, VIM, YWHAB, YWHAE, YWHAG, YWHAQ, YWHAZ, ZNF185, ZYX

Column: 41598_2017_15844_MOESM2_ESM.xlsx-SILAC-MS_detected_protein-Gene_names
Caption: Dataset 1
Genes (179): ACLY, ACTBL2, ACTG1, ACTN1, ACTN4, ACTR1A, ACTR2, ACTR3, AHNAK, AKAP12, ALDH16A1, ALDOA, ALYREF, ANXA1, ANXA6, AP2A1, AP2A2, AP2B1, ARPC2, CAD, CALD1, CAPRIN1, CAPZA1, CAPZB, CD2AP, CD44, CFL1, CKAP4, CLIC1, CLTA, CLTC, CNN1, CNN2, CNN3, CNOT12, COPA, CORO1C, CORO2B, CSE1L, CTNNA1, CTNND1, CTTN, DBN1, DNM2, DYNC1H1, DYNC1I2, EEF1D, EEF1G, EEF2, EIF3A, EIF4G1, ENAH, ENO1, EPB41L2, EPPK1, EPRS1, EPS8L2, EZR, FASN, FBLIM1, FERMT2, FHL2, FLII, FLNA, FLNB, FLNC, GAPDH, H1-10, H1-2, H1-5, HNRNPU, HP1BP3, HSP90AA1, HSP90AB1, HSP90B1, HSPA1A, HSPA5, HSPA8, IARS1, IQGAP1, ITGA5, ITGAV, ITGB1, KANK2, KIF5B, KPNB1, KRT18, LARS1, LASP1, LDHA, LDHB, LIMA1, LMNA, LMO7, LPP, MACF1, MAP1B, MAP4, MSN, MVP, MYH10, MYH14, MYH9, MYL6, MYO1B, MYO1C, MYOF, NES, NUCLEOLIN, PABPC1, PALLD, PARVA, PCBP2, PDCD6IP, PDIA6, PDLIM1, PDLIM5, PDLIM7, PHLDB2, PICALM, PLEC, PLS3, PPIA, PPP1R12A, PRDX1, PSMD2, RARS1, RPL13, RPL17, RPL23A, RPL24, RPL27A, RPL29, RPL35, RPL36AL, RPL7, RPS14, RPS18, RPS23, RPS24, RPS3, RPS3A, RPS4X, RPS6, RPS7, RPS8, RPS9, RRBP1, RSU1, SEC23A, SEC31A, SPTAN1, SPTBN1, STAT1, STRAP, TAGLN, TAGLN2, TJP1, TLN1, TMOD3, TNS1, TPM1, TPM3, TPM4, TXLNA, VARS1, VASP, VCL, VCP, VIM, YBX1, YWHAB, YWHAE, YWHAG, YWHAH, YWHAQ, YWHAZ, ZNF185, ZYX
